Gene lists read by software from the paper's tables and supplementary files (Rummagene). Names were converted to human gene symbols, whatever the organism studied; row order is not kept.

Genes (9): ATF3 GPX4 HMGB1 HOXA5 HTR2A PHLDA1 ROS1 SETD1B ZBP1
Column: 10565_2024_Article_9895.nxml-Table_1-Target

Paper: PMC11297112
